Paper: PMC4728449
Source: Rummagene, which extracts columns of genes from supplementary tables. Genes are given as human symbols even where the study used another organism, and not in the table's order.

Column: cancers-08-00002.nxml--Official_Gene_Symbol
Caption: to hypoxia in an Sp1-dependent manner have been reported to date, as summarized in **Table 1**  List of genes that can be activated in response to hypoxia via the transcription factor Sp1. Mechanistic categories and potential effects on cancer cell biology for each gene are also depicted. * Official names from the HUGO Gene Nomenclature Committee (www.genenames.org). N/A: not applicableABCB1 (MDR1)RORABSG (CD147)GAPDHCA9LEPSERPINE1 (PAI1)MMP14ADAM17CD248ENO3PKMVEGFAIDH2PLAUMMP9CCL2PLAURTNXBCDKN1ASIRT1XPCERCC2 (XPD)F3NDRG1MSH2MSH6F7 (FVII)ICAM1KLF6JUNZBTB7A (FBI1)HIF1A
Genes (27): F3, CA9, ENO3, CCL2, KLF6, LEP, GAPDH, TNXB, MSH6, ICAM1, RORA, MSH2, PKM, CDKN1A, IDH2, CD248, MMP14, HIF1A, ADAM17, NDRG1, SIRT1, JUN, XPC, VEGFA, PLAUR, MMP9, PLAU
